Paper: PMC12397421
Gene lists read by software from the paper's tables and supplementary files (Rummagene). Names were converted to human gene symbols, whatever the organism studied; row order is not kept.

Column: 41467_2025_63435_MOESM13_ESM.xlsx-Sheet1-Unnamed_3
Genes (521): A1BG, AASDHPPT, ABCA12, ABCC1, ACADL, ACO1, ACOT1, ACSL1, ACTBL2, ADAMTS3, ADAMTS5, ADAMTS9, ADARB2, ADGRB3, ADGRD1, ADGRL2, ADGRL3, ADGRL4, ADGRV1, ADRA2C, AGA, AGBL1, AGFG1, AGTR1, AKR1E2, AKT3, ALDH1L1, AMIGO2, AMY1C, ANO3, APC, API5, ARAP2, ARHGAP24, ARHGAP42, ARHGAP44, ARHGEF3, ARID1B, ARMC1, ARPP21, ARRDC4, ASB3, ATP10B, ATP6V0E2, ATP8A1, ATXN7L3B, AUH, AVPR1A, BACH1, BARX1, BCAR3, BCKDHB, BIN3, BPNT2, BRINP1, BRINP3, C18orf63, C21orf140, C2CD4C, CA10, CACNA1E, CADM1, CADM2, CALN1, CARTPT, CBLL1, CBLN2, CC2D2B, CCDC171, CCDC59, CCDC85A, CCDC91, CCER1, CCSER1, CDCP1, CDH12, CDH8, CDH9, CDIN1, CDK13, CELF2, CELF4, CENPC, CENPW, CERS6, CHD7, CHORDC1, CHSY3, CIROZ, CITED2, CLEC2D, CLNK, CLVS2, CNR1, CNTNAP2, CNTRL, COBL, COL14A1, COMMD9, CPEB2, CPXM2, CPZ, CR1, CRACD, CSMD1, CSMD3, CSNK2A2IP, CTNNA2, CTR9, CXXC4, CYLC2, CYP26B1, DCAF4L2, DCC, DCLK1, DCT, DDR2, DDX18, DEFB115, DENND10, DGKB, DLG2, DNAH5, DNAH9, DNASE2B, DORIP1, DPP10, DPPA4, DPYD, DPYSL3, DSC3, DSEL, DST, DYSF, E2F5, EBF2, EDIL3, EHBP1, EIF3E, ELAPOR2, ELAVL2, EN2, ENAH, EOMES, EPHA3, EPHA5, ERV3-1, ESYT2, EYS, FAM110B, FAM13A, FAM170A, FAM184A, FAM216B, FAM90A12, FAT1, FAT3, FBXO9, FER1L6, FGF6, FGGY, FHIT, FKBP1C, FLRT2, FLT1, FMN2, FN1, FOXG1, FOXL1, FOXN3, FOXO3, FOXP1, FYN, FZD8, GABRG1, GABRG2, GALNT13, GALNT16, GALNT2, GALNTL6, GATA3, GCFC2, GDF10, GHITM, GLT8D2, GMDS, GNAI1, GOLGA6L6, GOLGA7, GORAB, GPAM, GPC5, GRAMD2B, GRIA2, GRIK2, GRIP1, GRM7, GRM8, GSTK1, GTF2IRD2, GULP1, GXYLT1, GYPC, H3-7, HAS2, HCN1, HEATR6, HECTD4, HHIP, HHIPL2, HIF1A, HIVEP2, HLA-DRB1, HLA-DRB5, HLA-G, HMHB1, HNF4G, HNRNPA1L3, HS3ST1, HS3ST2, HS3ST5, HS6ST3, HSPA14, ID2, ID4, IGF1R, IGFBP7, IGSF11, IL21, INPP4B, INPP5F, INTS4, INTU, ITIH5, IZUMO3, JRKL, KANK1, KCND2, KCNH8, KCNIP4, KCNJ18, KCNMB2, KCTD12, KCTD16, KCTD8, KDM4C, KHDRBS2, KIF16B, KIF2B, KLHL1, KLK7, KRTAP2-1, KRTAP20-3, LARGE1, LCA5, LDB2, LGALS8, LHX5, LMBRD1, LMX1A, LPAR1, LRFN5, LRMDA, LRP1B, LRRC3B, LRRC4C, LRRC7, LRRC8D, LSAMP, LYPD5, LZTS1, MAGI1, MAGI2, MALRD1, MAP2K4, MAP3K2, MAP3K7, MAP7, MARCHF1, MARCO, MAT1A, MAT2B, MDFIC, MDGA2, MED12L, MED30, MEF2A, MEMO1, METAP1, MGAT4C, MKI67, MLLT10, MLLT3, MRPL23, MYC, MYL1, MYOM2, NAALADL2, NARS2, NAT1, NCAM2, NDST3, NDUFS4, NEBL, NEGR1, NEK1, NELL2, NFIA, NKAIN2, NLGN1, NMUR2, NOL4, NOTCH2NLA, NOTCH2NLC, NOVA1, NPIPA7, NPIPB3, NR2F2, NR3C2, NR4A2, NR5A2, NRXN1, NSUN3, NT5E, NTM, NUCB2, NUDT12, OPCML, OR10R2, OR11H1, OR4A15, OR4F21, OR6Q1, OR7A5, OSBPL8, OSTN, OTOL1, PACC1, PACRG, PAFAH1B1, PALM2AKAP2, PAPPA, PAPSS1, PARD3B, PCCB, PCDH10, PCDH15, PCDH7, PDCD2, PDPK1, PDPN, PDSS1, PDZRN3, PHF14, PIK3C3, PKIA, PKP3, PLCB1, PLCL2, PLCXD3, PLD1, PLOD2, POLR1F, POM121L12, POPDC3, POT1, POTED, POU3F2, POU4F1, PPARGC1A, PPP1R2B, PPP2R5C, PRDM6, PRELID2, PREX2, PRKAB2, PRKAG3, PRKG1, PROK2, PROX1, PSD3, PTBP2, PTCHD3, PTK2, PTPRN2, PXDNL, RAB38, RAB3C, RAI14, RAP2B, RAPGEF2, RASGRF1, RBFOX1, RDX, REDIC1, REEP3, REG3G, RFC3, RFX7, RGMA, RGMB, RGS18, RHOU, RNF8, ROBO1, ROBO2, ROCK2, RRS1, RSRC2, RUNX1T1, RXYLT1, SACK1H, SCP2D1, SEC22B, SELENOK, SGCZ, SHLD1, SHOX2, SI, SIK1, SLC10A2, SLC25A21, SLC2A9, SLC39A10, SLCO1B3, SLIT2, SLITRK1, SLITRK6, SMARCA2, SMARCB1, SMC3, SNCAIP, SNTG1, SNX16, SOHLH2, SORCS1, SOS2, SOX17, SOX2, SOX4, SOX6, SPAG16, SPAG17, SPATA31A1, SPATA31A6, SPDYE10, SPTLC3, SPTSSA, ST8SIA3, STEAP4, STK32A, STK39, STMN2, STOM, STXBP6, SULT1A3, SUN3, SYBU, SYN2, SYPL2, TAFA4, TBC1D3I, TBX15, TECRL, TENM3, TEX29, TFEC, THBS1, THSD4, THSD7A, TLK2, TMEM132C, TMEM196, TMEM63B, TMPO, TNFSF13B, TNPO3, TOM1L1, TP53TG3F, TPK1, TPTE, TRAM1L1, TRAPPC11, TRIM37, TRIM51G, TRIM73, TRPA1, TRPC6, TRPC7, TSHZ2, TSLIG3A, TUSC3, TUT7, TXNIP, UBAP1, UBE2D4, UBIAD1, UCK2, UGT2B10, UQCRFS1, USH2A, UTRN, WDFY2, WDR17, YES1, ZBBX, ZC3H11C, ZFPM2, ZNF100, ZNF18, ZNF181, ZNF266, ZNF365, ZNF37A, ZNF714, ZNF722, ZNF730, ZNF91, ZPLD1, ZRANB3, ZWINT

Column: 41467_2025_63435_MOESM14_ESM.xlsx-Sheet1-Unnamed_3
Genes (50): ACADL, ADARB2, ADGRD1, ADGRL4, APC, ARAP2, ATXN7L3B, CCDC171, CDH8, CELF2, CELF4, CIROZ, DNASE2B, DPYSL3, EHBP1, EIF3E, FAM184A, FAM216B, FZD8, GCFC2, GNAI1, GOLGA7, GULP1, INTU, ITIH5, KIF16B, KRTAP2-1, LARGE1, LDB2, LHX5, MAT2B, MKI67, MLLT3, NAT1, NKAIN2, OPCML, PARD3B, PDSS1, PSD3, RBFOX1, RDX, SOX17, ST8SIA3, TAFA4, THBS1, THSD4, TMEM132C, UQCRFS1, UTRN, ZNF37A

Column: 41467_2025_63435_MOESM17_ESM.xlsx-Sheet1-Unnamed_1; 41467_2025_63435_MOESM23_ESM.xlsx-Fig_4b-Unnamed_1
Genes (24): ADGRL3, ARID1B, CDH12, CDH8, CDH9, DCC, DDR2, DPYSL3, EPHA3, FN1, KANK1, LPAR1, MAGI2, NLGN1, NRXN1, PKP3, POU4F1, RAPGEF2, ROBO1, SLIT2, SLITRK6, SMARCA2, SMARCB1, TENM3

Column: 41467_2025_63435_MOESM18_ESM.xlsx-Sheet1-Unnamed_3
Genes (1681): ABCA1, ABCA12, ABCA8, ABCC4, ABCD3, ABHD17C, ABLIM1, ACCS, ACER3, ACO1, ACOT1, ACTL10, ACTL7B, ACTR3, ACVR2A, ADAM23, ADAM29, ADAM7, ADAMTS12, ADAMTS16, ADAMTS18, ADAMTS2, ADAMTS3, ADAMTS5, ADAMTS6, ADAMTS9, ADARB2, ADCY2, ADCY3, ADCY8, ADGB, ADGRA3, ADGRB3, ADGRE3, ADGRG7, ADGRL3, ADGRL4, ADGRV1, ADH1B, ADRA2C, AFDN, AFF3, AGA, AGAP1, AGBL4, AGPS, AHCTF1, AHI1, AHR, AIM2, AKAIN1, AKAP13, AKR1E2, AKT3, ALCAM, ALDH1A2, ALDH9A1, ALG10, ALG10B, ALKBH3, ALOX12, ALPK1, AMFR, ANAPC4, ANG, ANK3, ANKRD28, ANKRD30A, ANKRD30B, ANKRD36C, ANKRD44, ANKRD55, ANKRD7, ANO3, ANO4, ANO5, ANO6, ANTXR2, ANXA1, ANXA2, ANXA2R, ANXA4, AOPEP, AP3M2, APBB2, API5, APOLD1, APP, ARAP2, AREL1, ARFGEF2, ARGLU1, ARHGAP18, ARHGAP24, ARHGAP28, ARHGAP42, ARHGEF28, ARID2, ARID5B, ARK2N, ARL8B, ARMC1, ARPC3, ARPP21, ARRDC3, ARRDC4, ASAH2, ASB3, ASIC1, ASIC2, ASTN2, ATAD2B, ATE1, ATG14, ATG4D, ATP10B, ATP11B, ATP13A4, ATP1B1, ATP23, ATP6V1H, ATP8B1, ATP9A, ATP9B, ATXN7L3B, AUTS2, B3GLCT, BAIAP2L1, BAMBI, BBX, BCL11B, BCL2L14, BHLHE22, BHMT, BICC1, BIRC6, BMP2, BMP4, BMPER, BOD1, BPNT2, BRINP1, BRINP3, BRPF3, BTBD3, C10orf71, C11orf52, C11orf87, C14orf39, C17orf100, C19orf25, C1GALT1, C1QTNF7, C1orf115, C3, C3orf52, C4orf33, C6, C6orf118, C7orf25, C7orf78, C8A, C8orf34, C9orf85, CA10, CA4, CAAP1, CACNA1D, CACNA2D1, CACNA2D3, CACNG3, CADM1, CADM2, CADPS, CALML3, CAMK1G, CAMK2D, CAMSAP2, CAMTA1, CAND1, CAPRIN1, CARS1, CAST, CATSPERE, CAV2, CBLN1, CBLN4, CBR4, CBX1, CCBE1, CCDC158, CCDC169, CCDC192, CCDC3, CCDC30, CCDC57, CCDC59, CCDC60, CCDC62, CCDC74A, CCDC85A, CCK, CCL17, CCL25, CCL28, CCL4, CCND2, CCNYL1B, CCP110, CCR3, CD164, CD180, CD1B, CD28, CD47, CD53, CD69, CD9, CD96, CDC14C, CDC73, CDCA7L, CDH10, CDH11, CDH13, CDH18, CDH2, CDH26, CDH4, CDH6, CDH7, CDH8, CDH9, CDK5RAP2, CELF2, CELF4, CENPC, CEP112, CEP162, CEP72, CERCAM, CETP, CFAP20DC, CFAP99, CGGBP1, CHD6, CHD9, CHIA, CHL1, CHMP2B, CHODL, CHRM2, CHRNA6, CHST1, CHST11, CHST9, CLDN11, CLDN25, CLEC12A, CLEC16A, CLEC3A, CLIC4, CLIP2, CLNK, CLVS1, CLXN, CMC1, CMKLR1, CMPK2, CNBD1, CNGA1, CNGB3, CNTN1, CNTN4, CNTN5, CNTN6, CNTNAP2, CNTNAP5, COBL, COG2, COG6, COL11A1, COL19A1, COL1A2, COL4A4, COL6A5, COMMD8, COPG2, COPZ1, COX10, COX7B2, COX7C, COXFA4, CPEB2, CPEB4, CPHXL, CPNE4, CPS1, CRBN, CRCT1, CREBZF, CRELD1, CRIM1, CRLF3, CRPPA, CRTAC1, CRTAM, CSDC2, CSMD1, CSMD3, CSNK1A1L, CSNK2A1, CSNK2A2IP, CSNK2A3, CST7, CSTF2T, CTAGE1, CTLA4, CTNNA2, CTNNA3, CTNND1, CTNND2, CTSC, CWH43, CXADR, CXCL12, CXCR4, CXXC1, CXXC4, CYB5R1, CYLC2, CYP1B1, CYP2A7, CYP7B1, DAB1, DAB2, DACH1, DACT2, DAOA, DBF4, DCAF4L2, DCC, DCDC1, DCLK1, DCSTAMP, DCT, DCTD, DDA1, DDAH1, DDO, DDX18, DEFB115, DEFB121, DEPTOR, DGKB, DHRS2, DHTKD1, DHX15, DHX30, DHX35, DIO2, DIP2C, DIPK2A, DIRAS3, DISC1, DKK1, DKK2, DLG2, DLGAP1, DLX2, DLX3, DMRT2, DMRTA2, DMXL2, DNAH5, DNAH8, DNAJB8, DNAJB9, DOCK4, DOCK7, DOK5, DOK6, DORIP1, DPH3, DPH6, DPP10, DPP4, DPP6, DPRX, DPY19L1, DPY19L2, DRAM1, DRC11, DRC8, DSC3, DSCAM, DSG1, DTWD2, DUSP10, DUSP4, DVL3, DYNAP, DYNC1LI2, DYNC2H1, DYNC2I1, E2F7, EBF1, EBF2, EDEM1, EDEM3, EDIL3, EDN1, EDNRA, EFCAB13, EFCC1, EFL1, EFNA5, EFNB2, EGFR, EGLN1, EGR2, EHD2, ELAPOR2, ELAVL2, ELFN1, ELOVL4, ELOVL5, EMB, EMC1, EMILIN1, EML4, EMP1, ENC1, EPB41, EPCIP, EPHA3, EPHA5, EPHA6, EPHA7, EPHB1, EPM2A, EPRS1, ERBB4, ERC2, ERCC3, ERCC6, EREG, ERI1, ESR1, ESRRG, ETAA1, ETS1, ETV1, EVA1C, EVI5, EVX1, EXD3, EXOC5, EXOC6B, EYA1, EYA4, EYS, EZH2, FAM110B, FAM114A2, FAM135A, FAM135B, FAM13C, FAM174A, FAM181B, FAM204A, FAM20A, FAM20C, FAM240C, FAM241A, FAM47E, FAM81A, FANCL, FAT3, FBP1, FBXL17, FBXL7, FBXO15, FBXO33, FBXO39, FBXO42, FBXO8, FBXW11, FCGR1A, FER1L6, FGF10, FGF9, FGFR2, FHIT, FHL2, FIG4, FIGN, FKBP15, FKBP1C, FKBP9, FKTN, FLACC1, FLRT2, FNDC3A, FNDC3B, FOLH1, FOXD4L6, FOXF1, FOXG1, FOXO1, FOXO3, FOXP1, FOXP2, FRAS1, FREM1, FRG1, FRMD3, FRMD4B, FSCB, FSD1L, FSHR, FSIP1, FSTL5, FTMT, FUT8, FUT9, FYN, FZD8, GABBR2, GABRA6, GABRB3, GABRG1, GABRG2, GABRG3, GADD45A, GADL1, GALC, GALNT13, GALNT14, GALNTL6, GALR1, GASK1B, GATA3, GATD3, GBE1, GDAP1, GDF6, GFPT2, GFUS, GHITM, GIMD1, GJA1, GJA5, GLI3, GLIPR1, GLRA1, GLRA3, GNAI1, GNAO1, GNAQ, GNE, GNG13, GOLGA1, GOLGA5, GOLGA6L4, GOLGA6L6, GOLGA6L7, GOLGA8B, GOLIM4, GPAM, GPATCH2L, GPC5, GPR12, GPR137B, GPR158, GPR161, GPR37, GPR42, GRAMD2B, GRIA2, GRID2, GRIK4, GRIN2A, GRIN2B, GRIP1, GRK6, GRM3, GRM5, GRM7, GRM8, GRXCR1, GSDMC, GSTA3, GSTP1, GULP1, GYPC, GZMB, H3-7, HACE1, HAPLN4, HAS2, HCN1, HDAC9, HDDC2, HDGFL1, HEATR6, HEMK2, HES1, HGD, HGF, HHAT, HHIP, HIBCH, HIF3A, HIKESHI, HINT1, HIP1R, HLA-DQA1, HLA-DQB1, HLA-DRB1, HLA-DRB5, HLA-G, HLX, HM13, HNF4G, HNRNPD, HOOK2, HORMAD2, HOXB1, HPCAL1, HPGD, HPS4, HS3ST1, HS3ST3A1, HS3ST3B1, HS3ST4, HS3ST5, HS6ST3, HSF2, HTR1A, HTR7, HVCN1, IFITM10, IFNA17, IFNG, IFNL2, IGF1R, IGFBP3, IGFBP7, IGSF11, IKZF2, IL26, IL33, ILDR1, IMMP2L, IMPG1, IMPG2, INHBA, INO80D, INPP4A, INTU, IPCEF1, IPO8, IQSEC3, IRAK1BP1, IRAK3, IRX1, IRX2, IRX3, IRX5, ISX, ITGA4, ITGA6, ITGA8, ITGB5, ITPR1, ITPRIPL2, ITSN1, ITSN2, IZUMO1R, IZUMO3, JAKMIP2, JARID2, JHY, KANK1, KAT6B, KATNIP, KBTBD2, KCNA3, KCND2, KCNH5, KCNIP4, KCNK10, KCNMA1, KCNN3, KCNS1, KCNS3, KCNV1, KCNV2, KCTD16, KCTD3, KCTD8, KDM3B, KHDRBS2, KHDRBS3, KIAA0586, KIAA1217, KIAA1671, KIDINS220, KIF13B, KIF20A, KIF20B, KIF21A, KIF2A, KIF2B, KIF5B, KIR2DL3, KITLG, KLF12, KLF4, KLHDC4, KLHDC7A, KLHL1, KLHL29, KLHL8, KLRB1, KLRG1, KMT2E, KRTAP19-8, KRTAP20-2, KRTAP5-6, KRTAP8-1, LAMA2, LAT, LCE1A, LCORL, LDHA, LEF1, LEPROTL1, LGALS14, LGR6, LGSN, LHCGR, LHFPL3, LHX5, LIN28B, LINGO1, LINGO2, LIPI, LMO3, LMO4, LMO7, LOC647264, LONRF1, LRATD1, LRBA, LRFN2, LRFN5, LRIG3, LRP1B, LRP2BP, LRP6, LRPAP1, LRPPRC, LRRC28, LRRC37B, LRRC38, LRRC4C, LRRC7, LRRN3, LRRTM4, LRTM1, LSAMP, LSM3, LUZP2, LY86, LYN, LYSMD4, LYST, LYZL1, MACROD2, MACROH2A2, MAD2L1, MAF, MAGEL2, MAGI1, MAGI2, MALRD1, MAMDC2, MAN1A1, MANF, MAP1B, MAP2, MAP2K6, MAP3K7, MAP3K9, MAPKAP1, MAPKAPK2, MAPRE2, MARCHF1, MARCHF11, MARCHF7, MARCO, MAST4, MAT1A, MAT2B, MBNL1, MBOAT2, MC4R, MCHR2, MCPH1, MCTP2, MDFIC, MDGA2, ME3, MECOM, MEF2C, MEI4, MEIKIN, MEIS1, MEPE, METTL15, METTL25, MFAP1, MFSD6, MGAT4C, MGAT5, MICA, MICAL2, MICB, MIMS2, MINDY3, MINPP1, MIOS, MIS18BP1, MITF, MKI67, MKLN1, MLIP, MME, MMP1, MMP16, MMRN1, MMUT, MN1, MOBP, MON1B, MPHOSPH6, MPZL1, MPZL3, MROH2B, MRPL23, MRPL46, MRTFB, MSLN, MSMB, MSRA, MSRB3, MTAP, MTCL1, MTDH, MTHFD1L, MTHFS, MTPAP, MTPN, MTREX, MTRR, MTSS1, MTUS1, MTX2, MYLIP, MYLK, MYO16, MYO18A, MYO18B, MYO1B, MYO3A, MYO9B, MYOM1, MYOM2, MYZAP, NAALADL2, NAF1, NAT8, NAV2, NBEA, NBN, NBPF12, NBPF20, NBPF6, NCALD, NCAM1, NCAM2, NCF1, NCKAP5, NDFIP1, NDN, NDST4, NDUFA10, NDUFA12, NDUFS4, NEBL, NECTIN1, NECTIN3, NEGR1, NEIL3, NELL1, NET1, NEURL1, NEURL1B, NFIA, NFIL3, NFX1, NGF, NHSL1, NIPA1, NKAIN2, NKX2-3, NLK, NMBR, NME6, NMNAT2, NMUR2, NOBOX, NOD1, NOG, NOL4, NOM1, NOMO3, NOSTRIN, NOTCH2NLA, NOTCH2NLC, NOTCH2NLR, NOTCH3, NOX4, NPAP1, NPIPA7, NPIPA8, NPIPA9, NPIPB2, NPIPB6, NPLOC4, NPS, NPSR1, NPY, NPY2R, NPY5R, NR2C2, NR2F1, NR2F2, NR3C1, NR4A2, NR4A3, NR6A1, NRCAM, NRG1, NRG3, NRN1, NRP1, NRSN1, NRXN1, NRXN3, NSF, NSG2, NSMAF, NSMCE2, NSUN3, NT5C1B, NTM, NUBPL, NUDT12, NUP35, NWD2, NXPE2, NXPE3, NXPH1, NXPH2, NYAP2, ODAD2, OGDH, OLFM3, OLFM4, OPCML, OPN5, OPRM1, OR10A6, OR10D3, OR10H4, OR10J5, OR11H1, OR1B1, OR2B3, OR2G2, OR2M4, OR4A5, OR4C45, OR4E1, OR4K17, OR52E6, OR56B4, OR5M1, OR5V1, OR7C2, OR7D4, OR7G2, OR8J1, OSBPL6, OSTF1, OTOL1, OTOS, OVCH1, OXR1, P2RX5, PABPC1, PABPC4L, PACS1, PAH, PALM2AKAP2, PAN3, PAPPA2, PARD3, PARD6B, PARP11, PAX1, PAX3, PBOV1, PBX1, PCBP3, PCDH10, PCDH15, PCDH18, PCDH20, PCDH7, PCDH9, PCDHB14, PCDHB3, PCF11, PCGF5, PCSK1, PCSK2, PDCD2, PDCD6IP, PDE11A, PDE1C, PDE4B, PDE4D, PDE6A, PDGFC, PDGFD, PDGFRA, PDHA2, PDPK1, PDZD2, PEG3, PEX2, PEX5L, PFKFB3, PFKP, PFN2, PGAP4, PGCKA1, PGLYRP1, PHACTR3, PHC2, PHF21A, PHYHIPL, PI4K2A, PI4KA, PIBF1, PID1, PIEZO2, PIK3C3, PIK3CA, PIK3R4, PIP, PITPNC1, PKHD1, PKIA, PKIB, PKP2, PKP3, PLA2G4A, PLAAT1, PLAGL1, PLB1, PLCB1, PLCD1, PLCH1, PLCL1, PLD5, PLEKHA5, PLEKHG7, PLPP4, PLPPR5, PLSCR4, PLXDC2, PLXNA4, PMAIP1, PMM2, PNLIPRP1, PODXL, POLB, POLQ, POLR3GL, POLR3K, POM121C, POM121L12, PON2, POTEA, POTED, POTEH, POU1F1, POU3F2, POU3F3, POU4F1, POU4F2, POU6F2, PPARGC1A, PPHLN1, PPIAL4E, PPIAL4H, PPIF, PPP1R3A, PPP2R3A, PRAMEF27, PRDX6, PREX2, PRICKLE1, PRIM2, PRKAG2, PRKAR2B, PRKCA, PRKD1, PRL, PRMT2, PRMT6, PRP4K, PRR16, PRR20C, PRR20G, PRR29, PRSS1, PRSS12, PSAT1, PSG8, PTAR1, PTCHD4, PTER, PTGER3, PTP4A1, PTPN9, PTPRB, PTPRC, PTPRD, PTPRE, PTPRG, PTPRJ, PTPRM, PTPRN2, PTPRT, PTPRU, PXDNL, PYDC2, PZP, QKI, R3HCC1L, RAB11FIP2, RAB27B, RAB28, RAB3C, RAB6C, RAF1, RAI1, RALA, RALBP1, RALGAPA2, RALGPS2, RALYL, RAMP1, RANBP17, RANBP9, RAP1B, RAP2A, RAP2B, RAPGEF2, RAPH1, RASEF, RASL11B, RASSF9, RBBP8, RBFOX1, RBFOX3, RBM26, RBM43, RBM46, RBMS1, RBMS3, RCN1, RDH10, REEP3, REG3G, RELN, REPS1, RERE, RERGL, REV1, RFC3, RFPL2, RGMB, RGS10, RGS17, RGS18, RGS2, RGS6, RGS7BP, RHOJ, RHOU, RICTOR, RIMBP2, RIMS1, RIMS2, RIOK2, RIPK2, RIT2, RMI2, RNASE3, RND3, RNF111, RNF144A, RNF145, RNF152, RNF180, RNF228, RNF39, ROBO1, ROBO2, RORB, RP1, RPIA, RPL14, RPL34, RPS12, RPS29, RRM2, RRP12, RSPH10B2, RSPO2, RTF2, RTN4, RUNX1, RXFP2, RYBP, RYR2, RYR3, SAAL1, SACS, SALL3, SAMD12, SAMD5, SAMSN1, SATB2, SAYSD1, SCAND3, SCARB1, SCRN1, SDCBP, SDCCAG8, SDK1, SDK2, SEC11C, SEC23IP, SEL1L, SEL1L2, SEL1L3, SELENOT, SEM1, SEMA3A, SEMA3E, SEMA5A, SEMA6A, SEMA6D, SENP1, SERBP1, SERPINB7, SERPINB8, SERPINI1, SERPINI2, SERTM1, SFMBT2, SFRP1, SFSWAP, SGK1, SGO2, SH3PXD2B, SH3RF3, SH3TC2, SHH, SHISA9, SHOC1, SI, SIL1, SINHCAF, SIPA1L3, SIRAL2, SIX2, SKOR1, SLC10A2, SLC15A2, SLC15A4, SLC16A7, SLC22A14, SLC22A15, SLC22A2, SLC22A23, SLC22A25, SLC24A3, SLC24A4, SLC24A5, SLC25A12, SLC25A21, SLC25A24, SLC25A26, SLC27A1, SLC28A3, SLC30A10, SLC30A5, SLC35F1, SLC35F4, SLC36A4, SLC38A11, SLC38A4, SLC39A10, SLC40A1, SLC43A2, SLC45A4, SLC4A4, SLC5A1, SLC6A15, SLC71A2, SLC7A13, SLC7A2, SLC8A1, SLCO4C1, SLCO5A1, SLCO6A1, SLIT2, SLIT3, SLITRK1, SLITRK5, SLITRK6, SLK, SMARCA2, SMC2, SMG1, SMIM12, SMIM17, SMIM21, SMLR1, SMURF1, SMYD2, SMYD3, SNAI2, SNAP25, SNCG, SNTG1, SNX16, SNX18, SNX27, SNX30, SOCS6, SOHLH2, SORCS1, SORCS3, SOSTDC1, SOX14, SOX2, SOX4, SOX9, SP100, SPAG1, SPATA13, SPATA19, SPATA31A1, SPATA31A6, SPATA31D1, SPATS2L, SPDYE15, SPDYE17, SPDYE21, SPHKAP, SPIDR, SPINK5, SPN, SPON1, SPP1, SPPL3, SPRED2, SPRY1, SPRY2, SPTBN1, SRGAP2B, SRGAP2C, SRPK1, SRPK2, SRPRB, SRRM4, SRSF6, SSBP3, SSU72L4, ST14, ST3GAL6, ST6GAL2, ST8SIA3, ST8SIA4, STC1, STEAP1, STIM2, STK24, STK39, STMN2, STMN4, STMND1, STON1-GTF2A1L, STXBP4, STXBP5, STXBP6, STYXL2, SUCLG1, SUCLG2, SUCNR1, SUFU, SULF1, SULF2, SUSD4, SVIL, SYN3, SYNE1, SYNE2, SYNPO2, SYNPR, SYT15, TAC1, TAC4, TAFA1, TAFA4, TANK, TARDBP, TARP, TAS1R2, TAS2R1, TAS2R39, TBC1D3, TBC1D32, TBC1D3C, TBC1D3L, TBC1D4, TBCA, TBL1XR1, TBX15, TBX3, TBX5, TCAF2, TCERG1L, TCF3, TCF4, TCP10L, TDRD15, TDRD3, TECRL, TEKT5, TENM2, TENM3, TENM4, TET2, TEX101, TFAP2A, TGFBR3, TGOLN2, THADA, THEMIS, THRB, THSD7A, THSD7B, TIAM1, TICRR, TIGIT, TJP1, TLCD4, TLE1, TLE4, TLL1, TLR1, TLR4, TM4SF1, TM4SF18, TM9SF2, TMEFF2, TMEM100, TMEM106B, TMEM108, TMEM117, TMEM121, TMEM132B, TMEM132C, TMEM132D, TMEM135, TMEM161B, TMEM181, TMEM182, TMEM196, TMEM200C, TMEM212, TMEM26, TMEM64, TMEM72, TMPRSS15, TMPRSS2, TMPRSS7, TMSB10, TMTC1, TMTC2, TNFSF18, TNIP1, TNS3, TOMM20, TOMM7, TOP2B, TOX, TOX3, TP53TG3D, TP53TG3F, TPBG, TPD52, TPK1, TPO, TPTE, TRAF3IP2, TRAM1L1, TRAPPC8, TRAPPC9, TRHDE, TRIB1, TRIB2, TRIL, TRIM2, TRIM24, TRIM49, TRIM69, TRIML1, TRIQK, TRPC4, TRPC7, TRPM1, TRPM3, TRPS1, TRPV5, TSC22D1, TSEN15, TSHZ3, TSNARE1, TSPAN15, TTC13, TTC14, TTC21B, TTC28, TTC29, TTC39B, TTLL8, TUBA3C, TUG1, TUSC1, TUSC3, TXK, UBE2F, UBQLN3, UBTFL1, UCHL5, UGT8, UNC13C, UNC5D, UNC79, UPP2, UQCRFS1, USH2A, USP22, USP47, UST, UTRN, VAC14, VAV3, VEGFC, VGLL3, VMA22, VNN2, VPS13A, VPS33B, VPS37B, VPS41, VSTM2A, VSTM2B, WASF3, WDR1, WDR17, WDR19, WDR5B, WDR72, WFDC1, WNT5A, WSCD1, WSCD2, WWOX, XBP1, XIRP2, XKR4, XKR9, XPNPEP1, XPO1, XRCC5, XYLT2, YTHDC2, YTHDF3, YWHAQ, ZBTB20, ZC2HC1A, ZC3H11B, ZC3H11D, ZC3H13, ZC3H14, ZCCHC7, ZDHHC14, ZDHHC6, ZEB2, ZFAT, ZFC3H1, ZFHX2, ZFHX3, ZFHX4, ZFP37, ZFPM2, ZFYVE16, ZHX2, ZMAT4, ZMYND12, ZNF140, ZNF195, ZNF211, ZNF217, ZNF248, ZNF254, ZNF326, ZNF337, ZNF33B, ZNF37A, ZNF385D, ZNF391, ZNF438, ZNF451, ZNF479, ZNF516, ZNF521, ZNF536, ZNF589, ZNF608, ZNF615, ZNF641, ZNF648, ZNF66, ZNF680, ZNF697, ZNF710, ZNF722, ZNF728, ZNF777, ZNF800, ZNF804B, ZNF808, ZNF98, ZNG1E, ZP4, ZSCAN2, ZSWIM6

Column: 41467_2025_63435_MOESM19_ESM.xlsx-Sheet1-Unnamed_2; 41467_2025_63435_MOESM23_ESM.xlsx-Supplementary_Fig_16-Unnamed_2
Genes (84): ADGRL3, ANXA1, ARID2, CADM2, CD9, CDH10, CDH11, CDH13, CDH18, CDH2, CDH26, CDH4, CDH6, CDH7, CDH8, CDH9, CLDN11, CLIC4, CNTN4, CNTN6, CTNNA2, CTNND2, CXCL12, CXCR4, DACH1, DSCAM, DUSP10, EDN1, EGFR, EMB, ERBB4, FGF9, FYN, GJA1, GRID2, HACE1, HGF, IGF1R, IGSF11, KANK1, LEF1, LGR6, LRFN5, LRRC4C, MGAT5, MITF, MYLK, NECTIN1, PARD6B, PCDHB14, PDGFC, PDGFD, PDGFRA, PKP2, PLXNA4, PRKCA, PTPRD, PTPRJ, PTPRT, PTPRU, RAP2B, SDCBP, SDK2, SFRP1, SGK1, SINHCAF, SLITRK1, SLITRK6, SNAI2, SPATA13, SPRY2, STK24, SULF1, TBX5, TCAF2, TENM2, TENM3, TIAM1, TJP1, TMEFF2, UNC5D, WDR1, XBP1, YTHDF3

Column: 41467_2025_63435_MOESM23_ESM.xlsx-Fig_3f_Supplementary_Fig_11-Unnamed_6
Genes (49): ACADL, ADARB2, ADGRD1, ADGRL4, APC, ARAP2, ATXN7L3B, CCDC171, CDH8, CELF2, CELF4, CIROZ, DNASE2B, DPYSL3, EHBP1, EIF3E, FAM184A, FAM216B, FZD8, GCFC2, GNAI1, GOLGA7, GULP1, INTU, ITIH5, KIF16B, LARGE1, LDB2, LHX5, MAT2B, MKI67, MLLT3, NAT1, NKAIN2, OPCML, PARD3B, PDSS1, PSD3, RBFOX1, RDX, SOX17, ST8SIA3, TAFA4, THBS1, THSD4, TMEM132C, UQCRFS1, UTRN, ZNF37A
